Gene lists read by software from the paper's tables and supplementary files (Rummagene). Names were converted to human gene symbols, whatever the organism studied; row order is not kept.

Genes (14): CLDN7 ESRP2 GRHL2 CLDN1 ELF3 ZNF165 EPCAM IRF6 TJP3 EHF TJP2 OCLN ESRP1 CDH1
Column: 41598_2019_43021_MOESM2_ESM.xlsx-TableS2-Egenes
Caption: list of E, K, M, fibroblast (F)-specific gene sets based on previous literature (Table **S1**)  Table S1

Genes (14): SNAI2 CDH2 ZEB1 TWIST1 COL6A2 VIM FN1 COL6A1 TCF4 FBN1 ZEB2 COL15A1 MMP2 SNAI1
Column: 41598_2019_43021_MOESM2_ESM.xlsx-TableS2-Mgenes
Caption: list of E, K, M, fibroblast (F)-specific gene sets based on previous literature (Table **S1**)  Table S1

Genes (16): LCE2D WFDC5 KRT14 RPTN LCE1E CCL27 CLEC2A LCE5A PSORS1C2 POU2F3 KRT2 KPLCE FLG BPIFC LCE2A ALOXE3
Column: 41598_2019_43021_MOESM2_ESM.xlsx-TableS2-Kgenes
Caption: list of E, K, M, fibroblast (F)-specific gene sets based on previous literature (Table **S1**)  Table S1

Genes (18): HOXC4 CITED2 TBX3 OSR1 RUNX1T1 TWIST1 HOXC8 PRRX2 PRRX1 MEIS2 LHX9 MKX TWIST2 HOXC6 NFIX MSX1 FOXD1 HOXB5
Column: 41598_2019_43021_MOESM2_ESM.xlsx-TableS2-Fgenes
Caption: list of E, K, M, fibroblast (F)-specific gene sets based on previous literature (Table **S1**)  Table S1

Genes (794): ZBTB47 HOXD8 IRX2 LHX2 ZNF35 ZNF784 LMX1A RUNX2 ZHX1 RREB1 TBXT SP4 HEYL THAP1 IRF5 MLX ZNF652 ZNF691 SHOX2 DBX2 HNF4A TBX3 RFX6 ERG SMARCC2 ESR2 ZBTB3 SOX13 BHLHE41 SOX5 CDX1 NPAS3 KLF15 EGR2 STAT1 UBP1 ZNF740 TFAP2E ZNF713 LHX3 ELF3 IRF3 ID3 E2F4 SPIB TP73 ETV5 FOXB1 NFYC POU6F2 SIM2 MYB USF1 EGR4 HSFY2 EOMES FOXD4L6 EMX1 FOXI1 SOX12 HOXC5 ZNF219 MECOM RFX3 RORA CREB5 NFE2 HBP1 MYRF CBFB BSX KLF9 GFI1B HMBOX1 ZNF524 FOXO1 PLAGL1 PAX5 CRX PKNOX1 ZNF350 NEUROG2 BCL6 NFIA IRF9 DMRT2 BARHL2 GLI2 EBF1 IRF2 SOX14 GLI3 GLIS2 NFYB SREBF2 RARG MYBL2 NANOG E2F3 VENTX REL CREB3L4 SNAI1 BHLHA15 TFAP2C POU2F1 DDIT3 TCF15 ARNT AHR SP9 HOXA13 PBX3 SOX10 GCM1 MYCN HMX2 MAFA HEY2 PAX8 FOXD4L3 TLX1 FOSL1 KLF3 NR5A2 TFCP2L1 MNX1 NR0B1 KDM2B ZNF202 THAP12 PPARA RFX8 ZNF263 HOXA9 SMAD2 ALX4 SCRT1 THRB ETV2 NR4A3 ZNF282 FOXL2 CREB3L3 LIN54 HMGA1 ZIC1 HHEX UNCX FUBP1 NR5A1 HOXD1 RUNX1 HOXB7 PBX2 ELF1 PAX9 TBX21 FOXD4 DBP HES4 TFAP2B SP7 YY1 SOX1 ZBTB7C TCFL5 GSC ZNF354C TFEC BPTF EHF ELF4 TEF FOS NR3C2 HOXA4 SREBF1 TFE3 PAX6 MXI1 TBX4 SOX9 ZBTB14 MLXIP BHLHE22 SMAD9 MESP2 TFEB MAX PURA MITF E2F5 BHLHE40 E2F6 TFDP2 MIXL1 TEAD3 OTP POU2F2 NR1H4 IRF8 EMX2 XBP1 ELK3 ZEB1 KLF14 CXXC1 TLX2 ID4 MZF1 FOXB2 TP63 IRX3 TFDP1 ZNF281 HOXC8 FOXD3 CEBPZ CEBPB DLX2 ZNF148 HES5 VAX1 VTN ZBTB12 ZBTB49 ISL1 CREB3L1 NFKB2 HLTF HOXB5 HES2 GSC2 HMX3 GMEB2 HINFP PROX1 STAT6 FOXA3 MEOX1 ALX3 SIX5 USF2 ZNF32 AR ZBTB4 INSM1 ZSCAN10 ATF7 EP300 TBX18 GATA5 SIX2 GRHL1 NFATC2 EN1 FOXQ1 TCF21 GLIS3 SOX21 EVX1 MLXIPL FOXD4L1 HNF4G LHX8 GFI1 MAF TCF3 NFE2L1 KLF12 PRRX2 GABPA CDX2 SHOX TFCP2 HOXB2 HNF1A HOXA6 IRF1 ZNF76 ISL2 PITX3 KLF1 GATA6 DPRX STAT3 BCL11A NR1I2 NPAS1 SIX4 HOXA1 KLF10 ZNF75A NOBOX HOXA5 GMEB1 FEZF2 SMAD4 NKX1-2 PPARG ENO1 CREM GLI1 ZBTB33 ZNF333 ZKSCAN4 NR2E1 SOX3 SMAD5 HOXA7 LHX5 TCF7 FOXI2 NR2F2 HOXB9 ERF NR1D1 NEUROD2 MSX2 ETV7 HSF1 TGIF2LY POU3F1 LBX1 MEF2D OSR2 HIVEP2 TBX15 FOXD2 SMAD3 ZNF410 BARX2 SP5 FOXE3 NR1I3 LBX2 ASCL1 DLX6 FOXC2 MAFG MYOD1 THRA IRX4 HES1 POU1F1 LMO2 TFAP4 HMX1 NR2C1 NAIF1 FOXO6 SOX4 MNT ONECUT3 HOXA11 NPAS4 RXRB GATA1 FOXF1 DLX3 PDX1 SOX8 NR4A1 JUN SMARCC1 BHLHE23 FOXD1 PPARD PRDM16 IRX5 NEUROD6 KLF2 ZNF232 RHOXF1 SP2 TBX2 ZNF75D ZBTB1 MECP2 POU4F1 NPAS2 TBX1 SNAI3 HES7 MYOG ZSCAN16 NFATC3 ZFHX2 FOXF2 DMRTA2 ARID2 PRDM1 ARX ETV3 RORC SRY NOTO LHX6 FOXP2 IKZF4 ZSCAN4 ARID3A SPDEF ARID3C CENPB SP3 HOXD3 FOXM1 MAZ TCF12 FEV TBX5 DRGX RFX5 KLF13 AHRR PAX7 TFAP2A TFDP3 ZFY TBX19 IRF7 RARA LCOR HOXC9 LHX1 HLF NFIX ETV4 ARNT2 HMGA2 RELA HOXC11 NFATC4 RORB FOXP3 HIVEP1 TBX10 OSR1 RELB YY2 HOXD13 ASCL2 PITX1 VSX2 NR1H2 RUNX3 LEF1 ZIC5 MESP1 HOXA2 JDP2 ARID3B EN2 NR4A2 ZNF683 ID2 MAFK DUX4 GATA2 NFE2L3 FOXN3 NEUROG3 JUNB CDC5L ATF5 PAX2 ZFHX3 TOPORS SNAI2 ESX1 POU5F1 PATZ1 LYL1 ETS1 RAX2 MSX1 MBD2 FEZF1 STAT5B ZNF589 ZIC4 TGIF2LX HOXB1 HOXC6 HSF2 BARX1 EGR1 NFIL3 CREB3L2 ZNF384 HMG20B ATOH1 CREB3 HLX FOXG1 SIX1 NRL RAX TAL1 POU4F2 SMAD1 POU3F3 TEAD4 HOXD4 ARID5B MGA ZBTB42 PRRX1 PAX1 ZNF274 HOXB8 HSFY1 IRX6 GBX2 HSF4 HDX E2F8 HIC2 CTCFL EGR3 ATF4 HOXB4 HNF1B FOXJ2 IKZF1 CUX1 ETV1 POU5F1B FOXA2 HIVEP3 PGR TEAD1 MEIS2 DMRT1 ATF1 GLIS1 SPZ1 TLX3 CUX2 FOXP4 FOXL1 HOMEZ MYCL PHOX2B DLX1 ATOH8 HOXC10 GSX2 FOXJ1 VAX2 BATF3 MEF2B TGIF1 FOXD4L4 STAT5A NFATC1 MEIS1 SPI1 SOX18 JUND EPAS1 ALX1 ATF2 ATF6 PBX1 RFX2 E2F1 NR6A1 ELK4 FERD3L SOX30 NR2C2 KLF8 RXRA NR2F1 HIC1 DMRT3 REST HOXB3 PHOX2A NEUROD4 SIM1 TBPL2 KLF16 MYC TCF23 LHX9 VDR FOXD4L5 DLX5 STAT4 OVOL1 CEBPE ATF6B LMX1B HAND2 KLF6 RFX1 CREB1 GATA3 NEUROG1 FOXA1 KLF5 BCL11B AP5Z1 SPIC PBX4 FOSL2 NR3C1 MYPOP GCM2 CEBPA BACH1 ID1 NR1D2 PAX4 POU6F1 FOSB SP6 ELF2 OTX1 ATF3 YBX2 NR2E3 NFYA BBX EVX2 TWIST1 SOX7 MEF2A SP8 ONECUT2 TBX22 YBX3 HEY1 MYBL1 ZBTB6 ELK1 CPEB1 BMAL2 KLF4 ESRRA HOXD11 MAFB NR2F6 ZNF143 TERF2 LHX4 STAT2 CLOCK TGIF2 TP53 ZBTB18 PLAG1 FOXO3 FOXJ3 HOXD10 E4F1 ARID5A NFE2L2 FOXO4 RFX7 MTF1 SOX2 PROP1 NFKB1 POU2F3 OLIG2 ZSCAN26 DMBX1 TCF4 NANOGP8 SOX11 DMRTC2 TFAP2D MYF5 MEOX2 HOXD9 TBP ZIC2 HOXD12 GBX1 E2F7 ZBTB7B ESRRG FOXP1 MAFF ESRRB NHLH1 HOXB13 NR1H3 ISX TBX20 SP1 POU4F3 PRDM4 OTX2 OVOL2 IRF6 KLF7 NFIC TCF7L1 BARHL1 NRF1 IRX1 IRF4 HOXB6 RBPJ AIRE SRF NFIB FOXK1 YBX1 SIX3 PKNOX2 ZKSCAN1 HAND1 BRCA1 PAX3 CEBPD TET1 TAL2 KLF11 DUXA FOXS1 BCL6B NEUROD1 HOXC12 HOXC13 ESR1 SOX15 PTF1A ZNF423 FOXC1 TCF7L2 KMT2A ETS2 DNMT1 GATA4 MSC E2F2 DLX4 ONECUT1 GSX1 ZFX SCX POU3F2 ZKSCAN3 WT1 CDX4 RARB MEF2C ZBTB7A FIGLA BACH2 BMAL1 SIX6 NHLH2 HOXA3 POU3F4 MEIS3 SOX6 ATOH7 SOHLH2 HESX1 ETV6 FOXN2 PITX2 CEBPG FLI1 MYF6 ZBED1 TBR1 SCRT2 OLIG3 ZIC3 ELF5 ZFP42 RFX4 NFAT5 CIC HIF1A OLIG1 TWIST2 FOXE1 RXRG VSX1 CTCF BATF SOX17 FOXH1 FOXK2
Column: 41598_2019_43021_MOESM3_ESM.xlsx-Keratino_vs_Fibro_summary-TF_Name
Caption: more accessible in keratinocytes (q < 0.01 and enrichment_score > 5) (Fig. 6A, Table **S2**)  Table S2

Paper: PMC6482152
